Source: Rummagene, which extracts columns of genes from supplementary tables. Genes are given as human symbols even where the study used another organism, and not in the table's order.

Genes (41): DCN, ARHGEF38, RIF1, GADD45B, CABYR, R3HDM4, HGF, RAD54L, SRSF11, ZNF80, FIRRM, CLASRP, SLC1A7, PRG4, OSBPL10, WBP11, XRCC4, ABCF2, KIR2DS1, NCOR2, ATP6V0E2, RGS5, TACC1, FLNA, DDAH2, TOR3A, GSTA1, PRKCQ, MAP1B, SHTN1, GLI2, GZMB, MED6, PRKAR1A, IL21R, GMIP, RRBP1, DAZL, CLIP1, WFDC8, INPP5E
Column: mmc1.pdf-367-ARHGEF40

Genes (45): SF3A2, SZT2, FBXO9, EFHC2, AMD1, CDT1, HLA-DOA, VPS4B, TAT, SGCB, KIF22, RABGAP1L, VWA8, LRRTM2, ANK1, CCDC144A, RUNX3, AACS, SCN3B, FOXD3, PAFAH1B3, EML3, SLAMF8, SFN, SH2D1A, B9D2, BRINP1, FERMT2, PILRA, OSBPL11, SMAD3, HLA-G, PKNOX1, FADD, RHOH, PPP1CB, CNGB1, MEAK7, SYT11, SNRNP70, UEVLD, BTN2A2, PRRC2B, TASOR, UGDH
Column: mmc1.pdf-368-ATMIN

Genes (45): SETDB1, ETNPPL, SLC23A2, UPF3A, MT3, PLIN1, HAO2, TERT, RTF2, RABAC1, BTG3, DCAF6, ABCF2, ANGPT4, NSG2, KIF11, CALCOCO2, CAP2, AP2B1, MMP3, NBEA, HOMER1, TUT4, GOLGA1, PAOX, BLTP3B, SIK3, SMYD5, F12, EXOC2, CSNK1E, FOXN3, NRXN1, CASP5, PDK3, PTK6, IL33, NEK1, AKR1D1, TAF5, LRRK1, TRAF4, METTL22, MID1, SERPINB1
Column: mmc1.pdf-370-TPSAB1

Genes (38): FAM110B, HAS1, NIPBL, B9D1, RPH3AL, MAPKAPK2, SLC45A2, ECHDC3, AREG, EIF5A, TSLIG3A, PRPSAP1, AGAP1, LGR4, RRBP1, RGP1, CIITA, NMT2, ALOX5, CRB1, BLVRA, RECK, NRTN, EPM2A, FLOT1, CCNB1, FOLR1, LSM5, PDX1, ZMIZ2, FAM3A, KPNA6, YTHDC2, NDUFC1, GNA11, BTN2A2, H2AC8, CSNK1G1
Column: mmc1.pdf-371-OR52A1

Genes (40): WASHC3, DRAP1, RECQL, KIAA0319, POLE3, GRM2, RFXANK, ROBO3, SPTAN1, NDNF, HLA-E, XPO7, HDGFL3, ACAD10, FKBP9, TGFB2, TRIM17, RBFOX2, AQR, NIPAL2, EXT2, PEA15, SPAG8, CALCA, CHRM5, ABCC2, TRAF5, NR2F2, TNKS, DYNC2LI1, TUFT1, TDRD3, ATG14, H3C7, TRIO, KPNB1, HMGN1, NR1I2, MAGED2, SF3B2
Column: mmc1.pdf-372-THEG

Genes (44): DHX38, UBE2Z, YWHAB, CTBP1, CELSR1, TRAPPC3, MID1IP1, ZNF175, AKT1, ENTREP2, WIPF1, KHDRBS1, JAK3, INVS, STAG3, LIMK1, KYNU, INPP4A, TUB, C6orf62, JUN, RCAN3, ECE1, MAP7D3, ZMYND8, MAPK10, SPEF1, AKAP13, SPHK2, PNLIPRP1, PLOD1, PSEN2, ACAP1, FBXO42, TMEM131L, RNF19B, RND1, TGOLN2, RGS4, DNASE1L3, LMF1, ETV3, UBE2D1, LIMK2
Column: mmc1.pdf-373-LOC101930404_SNORD116-_28_SNORD115-_26_SNORD115-_13_SNORD115-_7_SNORD116-_22_SNORD116-_4_PWARSN_S_NORD107_SNU_RF_SNRPN_IP_W

Genes (44): KLC2, TRAFD1, IQSEC1, ATP2C1, LMAN1, ANKLE2, BCKDHB, PPP3R1, GLIPR1, CCNE2, CDK1, MUC4, KLHL22, DNAJC7, SIPA1L3, GFOD2, SPDEF, RRH, P2RX7, PJA1, ACTN1, LMTK2, APOE, DNAAF1, VAMP2, CLSTN1, TNFRSF1A, PORCN, SOCS1, POLR3D, MUC6, SBF1, ABTB2, XAF1, PICALM, FCF1, LLGL1, ACVR1B, ELK3, KCNH4, LRP2, PAM, YWHAH, SYTL2
Column: mmc1.pdf-374-MOGAT2

Genes (50): FBN1, CNN3, STRADA, ADCK2, TRIO, A4GALT, NAA40, DSTN, USP29, SOX12, NOL3, CHN2, ARID5A, TACR2, DDAH1, NSD2, KLHL41, LUZP4, OMP, VPS39, OSGIN1, PPP2R3A, SNN, RTN3, PTGER3, NKAIN1, LHFPL2, STX1A, APBB2, CEP131, GLS, AHSP, TRRAP, ATP8B3, UBE3A, CPEB3, IL33R, FOXC2, LRP12, LMCD1, GPR32, MYO9B, PADI2, CPNE3, USP9Y, GNA11, WRN, DSCAM, RAPGEF2, ZC3HAV1
Column: mmc1.pdf-375-CAD

Genes (48): MAP2K7, KRABD4, MTO1, L3MBTL1, KCNN2, HECTD3, GADD45G, SLAMF8, SFTPD, CXCR5, UBE2L6, SLC12A7, TBC1D8, GPT, CHD4, WIZ, HDGFL3, DDX60, CD80, CD47, HCRT, NUDT3, CTSZ, CTSC, ARAP2, ERP44, ZFP36L1, RAB11FIP1, DUSP7, MARCKS, TES, GPATCH4, ATP10B, FRMD1, LIMA1, SFXN3, CHD7, RAB27A, RTN2, ZNF142, KDM4C, REPS2, TBC1D9B, MAP7D1, SOS2, STK11, CCHCR1, TF
Column: mmc1.pdf-376-DAP

Genes (45): SPDEF, ZNF771, DPT, PDE1C, MECR, ACTN1, PRDX4, QPCT, NPAT, NME4, BTRC, SBF1, UBE2D1, CCDC6, INTS3, IFNA8, PBLD, TMCC1, WWOX, PNPLA2, LRRC20, TFEB, IL27RA, RBPMS, SMIM14, ZNF350, LPCAT4, FMNL1, KIAA0040, ZNF821, CARM1, PLCL2, ADAM8, DNMBP, SLC29A1, KCNK3, NOTCH2, METTL2B, AMPD2, TRAPPC9, NASP, B4GALT5, USH1C, NME5, TARBP1
Column: mmc1.pdf-377-KCTD7_RABGEF_1

Genes (46): C1orf116, FOLH1, AHDC1, ACOX1, PDE9A, PCGF2, SERPINB13, ESR1, TNFRSF11B, ZNF384, CDC40, DCAF8, ZNF419, AAMDC, AGRP, APH1A, PDE4DIP, WIPF2, PCBP2, GNB1L, SYT11, CBX8, GAGE1, FKRP, ARIH2, GADD45B, TCF3, MTMR3, GAN, ZMYM2, CXCR3, HRH1, PSD4, RPS6KA4, WIPF1, CS, CDH1, ZMIZ2, ZNF510, NCR1, EZR, LDHC, ABCB8, ADAM17, SCP2, POLR2L
Column: mmc1.pdf-378-PPFIA3

Genes (47): VAMP2, IFIT1, PRICKLE3, KLHL11, TCOF1, SGCD, HLA-DPA1, YPEL5, ARIH2, RIPOR2, EXOC3, TMED1, ONECUT1, ZNF532, PLPBP, CTSB, C2orf68, OR2H2, SOX11, ZNF365, MNDA, FAM168A, BRCA2, NUP160, GP5, ITGB5, BCLAF1, RHD, SMARCE1, TEX11, MINK1, MICAL2, KLRD1, FXYD3, SMC2, DNAL4, NSD2, GAS6, THY1, CHGA, KPNA6, WSB1, IL6ST, RNF19B, ZBTB43, APOC1, SASH3
Column: mmc1.pdf-379-SMARCA1

Genes (46): RHOBTB3, KMT2A, CCP110, NUSAP1, ITGA4, YEATS2, SLC5A2, THAP10, OS9, TNK2, CEP76, CNOT8, APC, RUNX1T1, HSF2, TLE3, PAX6, CHRNA4, PCMT1, EIF5B, MIIP, CLCA2, CDC42EP1, WIZ, ERBB2, PEA15, ENSA, SPATA6L, DOP1A, LAX1, INSR, DBN1, SMURF2, NEUROG2, DIPK2B, ARRB1, RASSF4, RNPEPL1, DGKZ, MTUS1, SLC19A1, MIA2, MZF1, NCKAP1L, PFKP, CNN2
Column: mmc1.pdf-380-SLC9A5

Genes (46): ARHGAP24, NXPE3, UPF1, THAP1, GALNT2, KLHDC10, CTDSPL, ICAM1, PDLIM5, BMP8A, ARHGDIA, LRRC23, EDA, TNS3, GSE1, CD5L, FYN, FBXW11, MAPK8, TATDN2, GNGT1, ITPR2, TGOLN2, MRPL24, BORCS6, DMTN, PDXK, PEG3, ZNF506, KCNQ3, ORM1, PYHIN1, MYOT, TRIM25, JADE1, EYA3, ZC3H7B, NCK1, ATP11A, REPIN1, ATXN7, RARG, RCBTB1, CACNA1S, TNR, FRYL
Column: mmc1.pdf-381-MTFR1

Genes (45): POLD1, OBSL1, PARD6A, SOS1, TMEM140, SMARCD3, SOX4, SAR1A, GHRHR, EPS8L1, TAGLN2, VRK1, SH2D2A, ITGA9, CBY1, TBC1D19, SHCBP1, MCM4, GBF1, FGF21, SCAI, PRMT7, PIGV, TPSD1, INSM1, CYP46A1, IFIT3, PARG, ACVRL1, HOXD13, APOL6, CNTN6, PHLPP2, KCNA3, HERC4, HEBP2, FKBPL, MINK1, AP2A2, SMARCD1, SSBP2, ZFP36L2, MKNK2, TRIM36, CACNA1G
Column: mmc1.pdf-382-PTHLH

Genes (37): AHSG, CYP2B6, MECP2, DTL, LMAN2, CARMIL1, PTGER4, QSOX1, MBNL2, PSTPIP2, GTSE1, IFIH1, CNPPD1, NUCB1, GRK4, ADAMTS7, NRXN2, YARS2, MPRIP, TUT1, PRKCI, VPS13A, PLCL1, DST, DGKQ, TAP1, PRMT2, EXOC5, SH3BP1, AIF1, TTLL1, PNPLA2, SFSWAP, PTGER3, BLVRA, GTPBP4, SUPT6H
Column: mmc1.pdf-383-CD44

Genes (45): NMB, RANBP3, PEX6, RDH16, GRINA, SNX11, ZNF580, ERAP1, TIMELESS, PLXDC1, RIPOR2, ARF3, VOPP1, TOR4A, CHRNB2, PARP2, GRN, PDE1C, RCE1, HIF3A, LAMC2, IFIT5, PDGFRA, ITGB7, BRAP, KLHDC10, HIGD1A, POLR2C, EXOG, ZNF500, ESPL1, MEF2C, ITPR1, PRKCI, EDEM3, MAST2, DCAKD, ATP2B1, NXF3, CST3, NDRG1, GANAB, AP4M1, PPP3CA, DUSP2
Column: mmc1.pdf-384-NAIP

Genes (48): CDH3, CAMK2B, KIF14, CD44, PKLR, SLC9A1, SHOX2, TCF7, TNS2, MAL, ITIH4, YBX2, ZNF443, TSPAN3, GRIN1, HDAC4, SPTAN1, AGXT, STX2, PRRC2A, GABRP, PIMREG, COL9A2, THBS1, OR5I1, LOXL2, PYGB, LRRC32, MYO1B, CYLD, ZNF226, HPS6, CACFD1, ARL4C, PTPRR, PAGE4, RGSL1, GRIA1, SMC4, TBX1, PELP1, ITPR3, UBA6, NCOA1, USP22, ISLR, BMP1, CAPN6
Column: mmc1.pdf-385-RIPK1

Genes (42): FAM111A, AUTS2, NBL1, GULP1, FEN1, GSTK1, OBSL1, EMC3, IL27RA, TDRD3, MUC5AC, SLC6A6, NRP2, HTR7, RER1, IFT57, GLE1, PQBP1, PPP1R17, B4GALT1, HMMR, TEF, B4GALT6, YES1, ARHGEF12, CISD1, BARX2, TSPAN3, GLUD2, CD59, INPP4A, RHAG, NPRL3, CYLD, TOB2, MAPK4, PVRIG, TTC38, RAD50, POLR2A, FLNA, BAG2
Column: mmc1.pdf-386-GPRASP1

Genes (47): RERGL, MAPK8IP2, FOXO1, SLC22A1, HIRIP3, KPNB1, ZCCHC24, APOBEC3G, PIM2, RECQL, DCAF15, APC, PEX14, SULT1A2, NPRL3, AXL, CANT1, CALCA, XPNPEP2, SP100, MEIS2, SRRM2, DST, HSPB1, NCK1, NMT2, SHOX2, FANCG, CYB561, RASSF2, DPP4, KL, CFD, ME1, TES, SKIC3, CSN2, ABCC9, TGIF2, PMM1, DNAJC10, SPON1, ZIC4, MYH11, AGA, CASKIN2, NOTCH4
Column: mmc1.pdf-387-ZMIZ2

Genes (43): UBE2L3, FAM234B, PKIG, RERE, MED1, SCUBE3, RIOK3, DGKA, SIK3, GATA4, PCBP2, CSF2, SLCO3A1, EPB41L1, F2, DYNC1H1, NOS3, RAB26, SOCS3, JUN, KLF5, B3GNT2, DAG1, SLC28A2, PPIL2, TRHDE, C2CD2L, ABCG1, RIPOR1, PPP2R1B, CROT, GCM2, ZWINT, PTPA, MS4A5, LMAN2, MSRB2, KCNAB1, TMEM120B, ARHGAP33, RGS3, CLIC4, CDC25C
Column: mmc1.pdf-388-GIMAP1-_GIMAP5_GIMAP_5

Genes (44): INTS7, SLC25A30, GNAL, SMARCA4, ATRX, RACGAP1, ELL3, GCHFR, FKBP11, MBD1, CBFA2T3, PPARGC1A, PTPRN2, PLSCR4, TMX4, CDC20, STAT3, IRF1, IFIT2, STAT4, TRDMT1, EYA2, MAPRE3, ATG4B, SERPINH1, SPINT2, KANK3, URI1, TRIM26, SULT1A1, CSTA, LILRA5, POLR2K, TPSAB1, EPAS1, TREML2, SLC30A4, ZBTB18, SPAG6, NCR3, CYP3A5, CDKN2C, CIAO3, IL9
Column: mmc1.pdf-389-STEAP3

Genes (44): NINJ2, LGALS1, IQCK, MRPL2, MRM1, EIF5A, ABCD4, FCN3, RASGRP2, CRLF2, GALNT10, YWHAE, ASCL3, TRANK1, REC8, IGFBP7, IDUA, SSX2IP, SULT1E1, MALL, IFITM3, FHL1, SMARCA5, COG5, HLA-G, MAP4, DUS4L, RAB13, VAV2, ACTN1, TNN, ARHGEF10, NREP, RGS12, SLC19A3, ARSA, RNF25, NCR2, AHCYL2, IMPG2, UBAP2L, TOP3A, TK2, TF
Column: mmc1.pdf-390-TBC1D8B

Genes (38): DIRAS3, CEP57, TSPAN15, PPM1H, IFNA10, SLC39A1, TRIM2, AHNAK, TRPM4, SLC24A3, PDLIM5, SLC29A1, BCL2, ATG16L1, AGAP2, ZNF500, MSMB, GNL1, RASGRF1, SIK1, LGALS3BP, DLG5, PRPS1L1, LRRC15, RBM10, RHBDF2, BACE1, MYL6B, GCNT2, GPSM3, LMNB1, GAL, CD59, GLP1R, DSC2, PML, SLC4A2, IFI6
Column: mmc1.pdf-391-PFKFB3

Genes (43): SETD5, CD6, NUP43, C1GALT1C1, SSTR3, JADE2, ZFP36L1, TAOK2, ELK4, ZNF444, FLOT2, RBM10, CDIP1, DPYSL2, CBFB, ISG20, YJU2, NENF, ZNF589, EEF1A2, HOXB7, NTHL1, KPNA6, ZNF230, MYO1C, GPR75, GINS1, LOXL1, SCNN1G, TRPV5, USP48, CACNA1E, ANAPC5, PGM1, NUBPL, SDF4, APOA4, KIF25, SKI, TYMP, FBXO24, IL11, HLA-G
Column: mmc1.pdf-392-NPAS3

Genes (48): CLPB, LHX1, GAST, GATA3, COLEC10, HLA-DRB4, CDH13, RSU1, NMU, PTGER3, KIFC3, ITIH3, PTGDS, DAAM1, RIC3, SCD, LNPEP, ZC2HC1C, PLAC1, PEX3, IQSEC2, E2F8, LY9, INHBB, SPA17, MYBL2, ADAM12, UPK2, FOXRED2, CTSF, DPF3, LSM14B, GOLGA6A, FAM149A, NDRG3, PKNOX1, ZNF589, PASK, MCM5, NCR3, AKT2, TRAF1, DCAF15, GPM6B, ARID5B, PKP1, ARL3, MLXIP
Column: mmc1.pdf-393-GUSBP11

Genes (47): CNOT3, MCUB, REXO2, COL6A3, NCALD, DNAJC17, APBA2, U2AF2, HABP4, THSD4, GSTT2, FBXO21, TMEM204, PIERCE1, PRKACB, SMAD1, PAK2, NCKAP1L, ADISSP, CLDN17, ANGPT2, TPD52, CD28, GPR173, MYO1C, STC2, LY6E, RGS13, ARRB1, DOCK9, GAS2L1, P3H2, PKM, MCPH1, CDH6, GLS, CMTR1, CTBP1, RLN2, SPAG11A, TBCD, CASS4, FLNA, CD59, ALDH3B1, AKT3, MINK1
Column: mmc1.pdf-394-CYP2B7P_CYP2_B6

Genes (45): REPS1, OR1D5, DTNB, RBFOX2, CRTC1, DHCR24, PAWR, IGSF9B, PBXIP1, TELO2, ENDOG, SETD2, PRKD2, MCM7, SPI1, HR, CREB3L1, COL5A1, CSF2RB, FBXL14, MLXIP, OAS2, STAT2, ARNT, ADCY3, GFAP, NCDN, ZNF174, SIRPG, HAPSTR1, NKX3-1, IL17RB, CCDC57, CACNA1I, ATP1B2, L1CAM, SHPK, WNT10B, NUCB2, FZR1, DHFR, NCAM1, ING2, PDLIM1, CAPN10
Column: mmc1.pdf-395-L3MBTL1

Genes (35): ROR1, COL6A1, BTN3A1, TRPC6, TAF15, SLC39A8, MCM2, NFE2L3, SLC22A6, ABCA6, KCNB2, PPP1R2, RMDN3, SEMA4C, PALS1, TAPBPL, ASGR1, HYAL3, TAS2R13, NUCB1, BANP, ACACB, ZNF688, SZRD1, CPPED1, ATXN2L, TK1, ITSN1, DCN, PPM1B, PNRC1, KCNJ5, GJB3, TNK2, CELA3A
Column: mmc1.pdf-396-NFIB

Genes (51): LARP1, MIA2, HTT, SORL1, IDS, MYH8, MET, L1CAM, RUNX1T1, AQP1, ENC1, RMND5A, NDE1, PRF1, SPATA31C2, NMT1, LAP3, ARHGAP4, KDM2A, PPME1, GATA3, BAIAP2, DIAPH2, IQSEC1, BBLN, GLI1, PTPN22, ZBED2, FCGR1A, ZNF446, CSN1S1, PPL, PTPRD, MAGEB3, CDC6, DCT, LTBP4, F13B, EMCN, EHD3, CDSN, TYMS, SYDE1, CD59, PDLIM4, HDAC5, TLE5, SLC28A1, CD40, UGT8, AOC1
Column: mmc1.pdf-397-TYRO3

Genes (45): BCCIP, KRT23, PSD3, TSPAN9, FXYD2, TRIM29, DST, GLMN, RELB, ELOVL6, TAT, RSPH6A, ZNF10, HCFC1R1, SDHAF3, SYT5, SERPINB13, AGR2, PRC1, SELPLG, MAP2K7, FBXO2, SERPINB9, TRAPPC14, DCHS1, JUND, RNF8, SCD, ITGB1BP2, ARL4D, TAGLN2, LPGAT1, SCN7A, GATA3, CYP2C18, GPER1, CCDC121, TRAF3, SKIL, CLMN, WDHD1, GFPT1, LAT, NEU3, MC2R
Column: mmc1.pdf-398-ATP2C1

Genes (41): GPR88, SP140, CEP97, POMT1, IGF1, NR2F2, YME1L1, TACC3, FGF1, LPAR3, ARSB, CCL5, GNA11, COL3A1, NMNAT2, ANXA3, EHD1, GOLGA8N, PPIC, SEC61A2, HACL2, HMGCS1, THBD, SLC6A2, DESI2, TRPM1, SPTAN1, SCYL3, TAP2, TRADD, TENM3, JADE3, GNAO1, HMGA1, CHN2, BMPR1A, TMEM132A, DCHS1, FHL1, BGN, LRRN2
Column: mmc1.pdf-399-OCEL1

Genes (45): AGBL5, CRISP1, TRADD, RETN, PPIP5K1, SELPLG, BAIAP3, SNAP91, CRNN, SPO11, NPIPA1, SIPA1, CYFIP2, GALNS, ARPP21, HNRNPM, MAGI1, ZCCHC24, FHL1, UTS2, ITGB3, GGA2, CACNB1, PON3, MICAL2, RNF128, SYNJ2, DOT1L, ATXN2, WHRN, TF, SLC4A7, IFT70A, TRIB2, ST3GAL6, TRABD, SLC9A2, PTMS, TACC1, SELL, CBX5, SMARCA4, MAN1A1, GSK3A, NOD2
Column: mmc1.pdf-400-PLK1

Genes (45): MVP, COCH, ATP2A3, TBX21, NEFH, MAGEC2, ZNF835, SLC19A1, PHTF2, PCSK5, LILRA5, LIFR, MAP4K5, IL10RA, TSPAN6, DYRK3, NOX5, GGA2, NRCAM, KIF16B, LGALS13, TSPAN4, NF2, SFTPC, FSTL4, MMP14, RERE, NCAPG2, INTS3, SCNN1D, BORCS6, REM1, SOCS3, FOXD1, STK11, SLC5A4, MCM6, AMBN, HSPB2, MCM3AP, ATF6B, BUB1, GPX3, GNA11, NPR2
Column: mmc1.pdf-401-NCR1

Genes (42): CAMK2G, RRAS2, ADGRL1, ACTL7B, ATP11A, RASGRP2, CLIC4, ACSM3, TPSB2, SPAG1, MRTFA, ALPI, SPRR1A, NAGLU, MGLL, RAVER2, TRAPPC9, CINP, ZC3H7B, GLCE, XAB2, NEURL1, GLDC, STK38, CENPF, SOX9, TULP3, TRPC6, ADH6, BLMH, CASP6, FLOT2, GPX3, CNTFR, CBX6, CENPE, TIMP3, UBE2D4, TP53AIP1, CPLANE1, BRCA1, PAGE1
Column: mmc1.pdf-402-LOC102723407_IGHV4-_31_IGHM_IGH_G4_IGHG1_IG_HA2_IGHA1

Genes (48): SH3GL3, TRHR, ABO, RAB29, GSTM4, CAMKMT, CADPS, FBXW10B, GLB1L, TEAD3, CCKAR, FLOT1, GLIPR1, NUDT3, RIGI, TOPORS, SLC2A8, MC5R, ARHGEF11, TMEM63A, TH, GTF3C1, SUN1, HLA-E, CYP2E1, AIDA, DOP1A, NEFH, EXO5, ZNF74, IL2RA, STAT1, KLK3, GOLGB1, CYB561, APOA1, CCR6, NEDD9, PIPOX, CYP2F1, RTP4, NEUROD6, CFH, APOL2, MACF1, SLC4A8, GRB10, FGF5
Column: mmc1.pdf-403-SCO2

Genes (44): ENO2, PDLIM4, NRG1, ITGB5, PARP3, TMEM176B, SLC5A7, ANKRD6, MTA2, CNTNAP1, BTBD7, SOX9, GLI3, CTSH, PCNX2, HMG20A, HCN2, FABP2, SPDEF, ABLIM1, ACSM1, ALB, ARRB1, LDLRAD4, ENTREP3, FAM117A, SKAP1, RND3, ARMC7, ELP6, CDK2, BICRA, UCP2, UCP3, NSMCE4A, GMPR, AKR1C1, SFTPC, SCD, CORT, UBA1, RGS20, HSPA2, PELI1
Column: mmc1.pdf-404-MGAT4B

Genes (42): SMAD6, TNK1, SMPD1, NOP16, DNAJC8, DGUOK, TEX12, PDE4A, ACTN2, FGF23, IL7R, XCL1, MAPKBP1, ADAM28, ALOX15, MAGEL2, EMC9, H3C11, OGDH, TLK1, FBXL18, MAP4, PDLIM7, DZANK1, GAS2L1, LRP1, NPBWR2, NACAD, TLN1, NPTX1, HPS4, BST1, SOCS1, FN1, ADAM19, PLXNC1, AVPR1B, PPP2R3B, KIR2DS1, FARP2, TMEM176A, ADD2
Column: mmc1.pdf-405-8-Sep

Genes (45): PPM1E, VPREB3, GYPC, CCDC170, PPFIBP1, CCDC106, PKN1, COX7A1, PRKG1, PAQR4, ST6GAL1, KCNV1, SYMPK, L3MBTL1, ZFP36L1, SCD, NCAPD3, CPB2, MPZL2, MPPE1, PRR14, CD6, LCN2, GRAMD2B, GPR63, RAD51, WASF1, PDS5B, MATN3, COL11A1, EEIG1, TCN2, AFF1, IL17RC, ISOC2, RENBP, TRAK1, TLE2, GPSM2, ABCA1, NFE2, SCARA3, PTPRF, FUT4, RANGAP1
Column: mmc1.pdf-406-IGHM

Genes (41): CTH, CDH2, HSPB7, LALBA, PDAP1, ITIH1, RAD52, ABI2, GNLY, APBB2, FKBP11, GFUS, ATF6B, KCNIP2, CD19, GADD45B, PROP1, PLAAT4, H2AZ2, MLF1, SPATS2L, ZNF134, FBXL5, SIK3, FGF20, IFITM2, MNS1, MKI67, ID4, CD58, STK3, CELF3, NEDD9, ZNF528, CSTPP1, IDUA, ABHD18, MIER2, HBS1L, POU3F1, NAA40
Column: mmc1.pdf-407-LOC101060181_ZNF44

Genes (47): PRCP, BCAT2, MECP2, COMT, PCCA, SLC39A2, TRAK1, SELENOW, HLA-C, CD69, SARDH, TSPAN4, EMC10, CUL3, CCL18, YME1L1, TNFRSF25, NUP155, TPX2, IFT140, UTY, ORAI2, CRYGD, PLXNB1, PTK2B, ZNF674, IL2RB, PIGO, SOX13, CLIC4, MYH1, RRAD, RUNDC3A, HBS1L, NFKB2, CST1, SBNO1, MAP4K1, PTGER1, ZNF468, MAPK7, ASAP2, CDKN2C, BCAR3, GSDMB, NTRK2, HLA-E
Column: mmc1.pdf-408-KLHL22

Genes (46): SLC7A6, MMP24, KRI1, GNRHR, AR, KCNAB1, GINS3, NPHS2, PDIA2, TLL1, PLEKHG3, CD2AP, PDE4B, TACR3, RAB5C, PPP2R3A, GIMAP6, GBP1, DRAM1, FKBP6, ICMT, CPVL, TNPO2, ENOX2, LMO4, OR7A17, RHOC, MYO5A, H2AX, ARL4C, PBX2, CHMP1A, PSTPIP1, USB1, TP53, CD48, CEP152, DAPK2, DLST, ZNF142, CNTN2, PDE4A, RARA, ACKR3, SH2D1A, WDHD1
Column: mmc1.pdf-409-CHRD

Genes (46): ATRNL1, AKAP8L, CALR, NUPR1, AP1B1, FRK, PPP4R2, EPHA3, KCNAB1, TCTN1, YES1, ANKEF1, SNX1, LPCAT1, NCOA2, MCTP1, HPSE2, RAD54B, NOTCH2, PHC3, CHN1, ATF7IP2, MTERF1, EXOG, HCFC1, CYLD, IL15, KCTD2, GTF3C5, BSG, ASTN1, ITGA6, ITSN1, STAT1, OCA2, PBXIP1, ID4, SLCO1A2, TUBGCP5, PPFIBP1, SST, RTN2, AP1S1, FST, PER3, TBC1D2B
Column: mmc1.pdf-410-PCSK5

Genes (45): QTRT1, PSD, RIMS1, TPM1, FN1, PARM1, UBA6, DMD, CSF3R, RRP12, CYLD, MX2, TSBP1, GPR132, MDM2, CTSK, CYP2W1, WAS, H6PD, KMT2D, HNRNPUL1, SLC19A1, THBD, ATR, DUSP10, PMEPA1, VSNL1, MPDZ, APOLD1, ZNF589, NOTCH2, GSPT1, CRYM, EBLN2, PDLIM7, GH1, CORO2B, AGRN, EFNB1, RAC3, ACSF2, MAN2B2, PDZD7, LDLR, SLC30A5
Column: mmc1.pdf-411-LOC101930416_LOC101929792_LOC100996724_PDE4DIP

Genes (47): RALGAPA1, GPR135, TMEM74B, ARHGDIA, GTSE1, EPHB3, INPP4B, FUT8, CEP72, RRM2, ASCL2, RS1, ELL, KANK2, ZNF473, PRR5L, SUGP2, BICRAL, OASL, PRKCZ, RASGRP3, GAP43, PON1, MAP1A, PROS1, PLEKHO1, DSE, RNLS, MCM5, RGS16, PDGFA, LZTS3, H2BC3, ARID1A, PBRM1, PLPP1, SMARCAL1, AGER, ZFX, MED16, CLTA, NIBAN1, SYP, ARVCF, CEACAM5, SMARCA4, MTSS1
Column: mmc1.pdf-412-NPFFR1

Genes (41): PYY, GDF2, TRPS1, CRABP1, CHRNA1, ATXN2L, ATP2C1, IRF4, IL7, PAK1, FN1, KIAA0408, ARHGAP35, ITGA1, RABGAP1L, CRYAB, THPO, BUB1, TRIM31, ICAM1, KAZALD1, ZER1, ITGA4, DNAH3, CORO7, MAP2K5, ZNF862, AOAH, AKTIP, POLE2, ACP2, HTR2B, FBLN5, CASK, CFAP45, SPINT1, ZNF415, TPD52, TCP11L1, ELAVL3, CYP2C9
Column: mmc1.pdf-413-HIST1H3F_HIST_1H3B_HIST1H3_H_HIST1H3J_HIST1H3G_HIST_1H3I_HIST1H3E_HIST1H3C_HI_ST1H3D_HIST1_H3A

Genes (40): PGAP1, CAPN11, MYO10, LY75, PRKAR2B, LMNA, ITGB3, HEXIM1, DRD1, SLC47A1, IL2RG, LRRC1, IDS, EPN1, TAPBP, DPPA4, RAG1, COL4A5, AKAP4, C1RL, KLK15, OXLD1, PML, HAUS5, ECT2, PRB3, GPR161, CTLA4, ITSN1, SLC38A3, LTBP4, L1TD1, MEX3D, SERPINE1, PAAF1, CEP295, XPNPEP2, SEMA4D, DRC3, SLAMF1
Column: mmc1.pdf-414-EFNA4

Genes (48): ZEB1, SIPA1L3, AGTR1, ORAI2, NSD3, CSRP2, ZBP1, FCAR, SGSH, RNF43, YWHAE, GBP2, HUWE1, UCP2, CCAR2, RNASE4, ZMYM6, CHRNG, TRAF4, RCVRN, CCND1, PHF20L1, PRKACB, SLC44A4, COL1A1, CDH15, FOXH1, VCPIP1, DRD3, PPP1R37, NEK2, INTS15, KIF1C, KIF20A, PTPRJ, S100A8, HGD, CD28, RASGRP2, POFUT1, RAD21L1, IL36R, THBS1, ITGB5, CALD1, BIRC5, APP, OSGIN2
Column: mmc1.pdf-415-TSC22D2

Genes (49): NR2F2, SPDEF, RAB40B, CFAP410, SOX4, CTNNA2, PCSK1N, PHF2, MICAL3, ATP2C1, CHI3L1, STAT3, PSIP1, LAG3, SOCS7, PROM1, LSP1, PARD3, MFAP5, SLC12A4, ERCC6L, TAP2, MUSK, PAX8, RRBP1, CREBBP, MYB, FUT9, CDK18, ICAM1, TP53I11, PTN, MYBL1, RHD, FAM120C, PSG5, RASAL2, TJP3, ST6GAL1, HJURP, CBX4, SSX3, DNAAF8, EPHA5, LRRN2, LRP1, PRRC2B, PLCE1, BTN3A3
Column: mmc1.pdf-416-LOC100129518_SOD2

Genes (38): CEP55, LOX, GALNT10, ZNF771, ZBBX, FAM174B, KLF10, DLL3, CCL18, MSC, CD96, NQO2, FLOT1, CD24, FARP1, PPFIBP2, ARHGAP44, CD38, CLCA4, PTPN11, UGT2B4, MBNL2, MKI67, IL12RB2, GAD2, CHAF1A, TFR2, ABCA1, GABPB1, RTL8A, TSFM, SLC39A8, SLC39A7, EPB41L4A, AKAP12, TPD52, MLLT3, KCNAB1
Column: mmc1.pdf-417-BTN3A2

Genes (40): GAA, OPRL1, ARHGDIA, RTN1, SH2D3A, PPFIBP1, BATF, HLA-DOA, SNX7, NIBAN1, FN1, ACO1, COQ8B, AFDN, RASSF4, IL15RA, AP1S1, KLHL4, ONECUT2, XYLT2, HEXIM1, BTC, DLGAP1, CD40, AHNAK, PKP2, TCF3, SLC38A1, ACSBG1, ME1, MEAK7, HMGCS2, CNNM4, CD300A, OMD, KCND3, NPFF, CLIC2, SNTB2, FGL2
Column: mmc1.pdf-418-BRCA1

Genes (42): ESRP1, OPRD1, ASPH, SLPI, GNA11, RHOBTB3, SLC25A22, HIVEP2, HIPK2, SPINK2, PGP, RSPH14, TOP6BL, TCF12, TLE2, CYP3A5, HGD, TFAP2C, CADM1, HOXC5, PTGDS, ZNF248, NKX2-1, ARF3, PROCR, NUDT3, DNAJC6, TJP1, SLCO1B3, ST6GAL1, POU1F1, ZNF222, NRGN, PDCD1LG2, APOL3, GRIN2C, TLL2, TAB1, TFDP2, KHK, ENOX2, TBC1D22A
Column: mmc1.pdf-419-TCF4

Genes (29): HOXD13, CD4, EPX, PTN, CD5, ATP2C2, IL15, AGRN, RSL1D1, GYPA, OASL, HIVEP2, ATXN3, CXCR6, IFNA21, KIF3C, CD40, PAK3, RTN1, PDZD2, ABCC3, TRIM29, FZD3, PGGHG, SP110, MXRA7, ETV1, TMEM14A, CYP11B2
Column: mmc1.pdf-420-DUX4L24_DBET_LOC10029162_6_DUX4_LOC1_00288289_LOC_100287823_LO_C100133400_D_UX4L2_DUX4L3_DUX4L5_DUX_4L6_DUX4L7_LOC652301_DU_X4L4_DUX4L8_DUX3_DUX4L1

Genes (37): SPOCK2, ZER1, ERMAP, HAUS6, STAT1, NR1H3, HOXB7, ZNF107, PRAF2, ELOVL4, PRDX2, ARMC9, PINLYP, PEG10, ZNF407, MAP3K19, MCOLN3, MED25, BTN3A2, MAGEF1, NUFIP1, TPBG, SLC22A17, SBNO2, GPALPP1, EGR4, TMPRSS6, EFNB2, SCGB2A2, PPP1R16B, KCTD17, ITGB5, DMP1, PLAAT1, CD3E, LPCAT4, ABCA2
Column: mmc1.pdf-421-LOC101060835_LOC100996809_HLA-_DRB6_HLA-_DRB5_HLA-_DRB4_HLA-_DRB3_HLA-_DRB1_HLA-_DQB1

Genes (39): LLGL1, MS4A1, PTCH1, THBS1, STAT1, GYPA, ARL15, MMP14, EZH2, CLIC3, PLA2G2F, FAM76A, RAB5C, TBC1D4, ASAP3, CNKSR1, GRIK4, CA5B, FARP1, FAXDC2, MAPT, FMO5, MYO7A, ZBTB7B, MYBPH, FLT1, FOXM1, CADM4, CDK1, PPIL2, NBEAL2, ALDH7A1, SERPING1, SMPD1, PTGER4, CORO1A, SNRNP70, SLC7A10, RNASE4
Column: mmc1.pdf-422-TOP3B

Genes (35): FAM135A, HOXB7, PTPN22, SYNPO, RAB23, BBS7, SCNN1B, SAR1A, SFRP1, TUSC3, TFDP2, ARMC9, NFKB2, CRIP1, TSPAN5, SIGLEC1, TK2, ORC4, RIPK4, SENP7, ZNF506, SPARC, HNRNPUL2, TET3, PAK5, RARRES1, QTGAL, STAMBPL1, RPGRIP1L, GBP1, TLE1, SLC12A8, NKX2-2, SPTAN1, FOXJ1
Column: mmc1.pdf-423-CD24

Genes (42): PRKD3, VAMP5, PLEKHB1, TBC1D4, MAP3K7CL, ATP2A3, ITGA3, BARD1, NCK2, CXADR, PSMB9, CCN2, KIF4A, ICAM3, ADCY3, TNFRSF25, TPSAB1, VSTM4, ISG15, CTSZ, CTSG, PDGFD, CD24, CUL7, MCAM, SIT1, C2, ZFHX3, DLGAP5, MBTPS1, STK17A, CADPS2, STAT1, ABCG5, ADGRL4, E2F1, NCKAP1, EIF5A, SH3BP4, LRRC36, KCNJ4, NELL2
Column: mmc1.pdf-424-BMP2K

Genes (45): IL12RB1, TIAL1, PLS3, TOP2A, GPC1, CLXN, SSX3, PSCA, ALDH7A1, YIPF2, CYLD, SYCP1, SOX2, TTC39A, RAB11B, DOCK6, SIGLEC8, MKRN2, CLEC2D, ADH1C, PLXNA1, TRPC5, PRDM13, AKR1C1, XRCC3, DSTYK, TCF21, SLC15A1, CHL1, IL18RAP, ANPEP, MFAP5, CALD1, PPIL2, KCNE4, NET1, CCR8, BRWD1, PDE12, ATP2B4, EZH1, ANGPTL2, TLE1, GULP1, MELK
Column: mmc1.pdf-425-HDAC6

Genes (41): INPP5D, CD79B, TFEB, CD6, MAGEC1, CD72, DBNDD1, CCK, ZNF613, TEKT2, CNR1, DPF2, ITGB4, CDCA3, BHMT2, ST7L, IQSEC3, XCR1, GEMIN4, IL17A, PEX6, ST8SIA1, LIN28A, NOVA1, CCDC70, NRG1, B3GALT2, VGLL3, ARHGEF40, EIF2S2, DNAJB4, ABCF2, VCX2, MAOA, INCENP, PNLIP, TMEM231, CA11, ENPP3, TFPI2, SLC26A3
Column: mmc1.pdf-426-ZNF254

Genes (43): ITGB8, PLPP1, PTGER3, CD3G, PTP4A3, MARCKS, KSR1, PER2, CXCR3, RGS14, ING1, SEMA4G, GABBR2, PLK4, KIAA0040, EFEMP1, CRIP2, ITGA6, ELK1, TPPP3, KAZALD1, ZCCHC4, PACRG, LIME1, CCDC25, TMEM156, CCL23, SOX30, SLC39A8, NDST1, ZNF557, ADGRB3, NLGN4Y, TNFRSF4, GPR137, OAZ3, MCM4, BMAL2, CCT8L2, LBH, H2BC14, SLC37A1, CLCA2
Column: mmc1.pdf-427-MX1

Genes (55): PMFBP1, ATP13A2, CYP2A13, BMP1, CAMKK2, CFAP410, ABHD8, PPP1R16B, FRMPD1, MYLIP, MAF, CBR3, ASMT, NDC80, DNAI4, GZMH, RNF5, COL21A1, MDK, FNDC11, CD6, GZMM, CDY1, C1S, NVL, PDLIM7, NR0B1, CCDC68, CBFA2T2, CCR7, NPAS1, ZBTB7A, TBKBP1, ZAP70, CHD3, IFI44L, HSPG2, PKP2, SLC25A23, FLT3LG, CTIF, FBXO42, OPTN, CD3D, CXCL12, AGFG2, SPRED2, TCP11L1, PCSK5, IDO1, KLRB1, FBXL2, ATAD2, YIPF6, MPHOSPH9
Column: mmc1.pdf-428-STRN3

Genes (49): HLF, DEFB1, KIF1C, CCL23, ZNF493, ZNF202, NASP, CTDSPL, KANSL1L, ADH1B, C3AR1, CHERP, PLTP, PRKAG2, CASP10, PDE4D, TLR3, EFEMP1, SORBS1, GP5, AP1S1, GPA33, RASGRP2, RANBP3, SBNO2, CLDN3, UCP1, VCAM1, SRRM2, NPY1R, E2F5, FANCI, PLN, MYH4, CBLB, SMG5, TLR7, ASTN2, CRAT, POLG, NPHP1, MCM4, SRC, TRAF3IP3, PDE4B, HPGDS, CLDN4, MS4A6A, TPPP
Column: mmc1.pdf-429-UBASH3A

Genes (39): PACRG, TSPAN13, PON2, ZBTB3, ABCD2, ANKMY1, TPM1, OGFR, MRNIP, TRAK1, WNT5B, STOML1, CILK1, WNT5A, MAST2, ITGA4, UGT2A3, YME1L1, DVL2, MS4A1, CLSTN3, CST7, ZC3H7B, EVX1, MVB12B, KRT20, PTPRCAP, SECTM1, ADGRG1, TTC38, CCL4, HOPX, GPR161, SH2D1A, CSF3, FSCN1, KRTAP5-8, RABGAP1, HBD
Column: mmc1.pdf-430-FFAR2

Genes (47): ITPR1, CLU, OPTN, INSL3, DMRT1, IL4, GPRC5B, MAPRE3, ZNF287, BIRC3, CD47, MVB12B, HRK, TSPAN1, SLAMF7, PRKD2, ERAP1, SFRP1, CTNND2, CCDC69, CCDC88C, ZBTB14, CFB, PLEKHG3, BTN3A3, CSPG4, MKI67, KLHL29, ACE, DNAI2, NIPAL3, WLS, PTPRF, HEG1, CENPM, CPT1A, CELA2B, BCL11B, MUC4, SCG3, YY1, GLP1R, SIGLEC5, ATP2A3, PLEKHS1, DPP4, SEC23A
Column: mmc1.pdf-431-RANBP10

Genes (41): TMEM106C, ACAP1, MARCKS, HLF, RBM48, BTBD2, SIGLEC1, FKBP8, LTB, PRRG3, PTPRF, SEC24D, SNAI2, SLC2A6, AOC3, ARL4C, DGKE, GOLGA8A, SYNC, TAF13, IFITM1, NFKBIB, LCK, GPR25, SLC19A1, CDKAL1, NCOR2, TIMM8A, SERHL2, NRXN1, F3, SCUBE2, MAZ, GZMK, LGALS2, IFT74, SYNPO2L, IGFBP2, ATP2B4, PCK1, ELK3
Column: mmc1.pdf-432-ARHGEF9

Genes (51): SLC27A2, CYP4B1, C8B, ITK, ITM2A, ZNF814, LEF1, TRAF3IP3, CHRNA3, ADGRE1, NCOR2, TULP1, GNLY, FKBP1B, TRIM58, GNB5, PPP2R5B, ADGRA2, PTK2, GLRA3, RBM17, CRY1, HPSE, SEMA3D, SPICE1, TMEM47, MNX1, NAP1L3, CLTC, SARDH, CCDC81, NUDT1, LCK, SIPA1L1, KRT19, WEE1, ANXA10, RASGRP1, PIGZ, NET1, GSTT1, MMP14, DTNA, AHCYL2, YME1L1, CCDC28B, TBL1X, CAMTA1, SMIM7, SYNE1, TNIP3
Column: mmc1.pdf-433-FN1

Genes (31): APOL1, POSTN, PRMT2, PGM5, SNAPC5, ISG20, CUEDC1, CFAP46, GOLM1, HCN2, SYNE2, DTNA, XCL1, CDS1, GDF5, PDLIM5, MINK1, TNFSF10, CD40LG, LRIG1, DYRK1B, GSTZ1, ANXA6, CSGALNACT1, GNRH1, GPR18, CYLD, HEG1, LRP12, SERPINB3, PELO
Column: mmc1.pdf-434-ASPM

Genes (43): RAD23B, CD24, ITPR3, CXCR6, CLU, SERPINF1, GRAMD1C, CLIC5, TNFRSF25, MAGEB1, PBX1, DUSP4, CD2, DSG2, TNFSF10, BANK1, MARCKS, ANK3, DYRK1A, P2RY14, TNFAIP6, GRK5, MFAP5, CHI3L1, LAMP3, MAP4K1, NPDC1, BCO1, RNF32, ADAM8, GNL3L, FN1, JCHAIN, DOCK9, GCH1, HPR, ITIH5, TENM4, ATN1, FLT3LG, NYNRIN, LAMB1, FBN1
Column: mmc1.pdf-435-IGK_IGKC

Genes (29): MYO6, C3, SCGB1A1, GZMA, TRAT1, HLA-DQA1, EFHC1, CCL5, HLA-DQB2, LAMB1, MVB12B, CAMP, ITM2A, IL32, CXCL11, CXCL10, FSCN1, CCL20, LEF1, IGFBP5, CDH1, CD7, IFI27, TNFAIP6, CD247, DMD, CXCL9, KIF18A, B3GALT2
Column: mmc1.pdf-436-GPR171

Paper: PMC11732233 (part 6 of 6)
